Paper: PMC11209711
Source: Rummagene, which extracts columns of genes from supplementary tables. Genes are given as human symbols even where the study used another organism, and not in the table's order.

Column: thnov14p3526s2.xlsx-TableS2_macrophage_DEG-gene
Genes (117): A2M ACP5 ALB ALDOB APOA1 APOA2 APOB APOC1 APOC2 APOC3 APOE APOH APP ATG7 BAG3 BTG1 C12orf75 C1orf54 C3 CCDC50 CCL18 CCL5 CD14 CD3D CD3E CD5L CD69 CD7 CETP CFD CFP CLIC3 CST3 CST7 CTSD CXCL12 DOCK4 DPYD DUSP2 DUSP5 ETV6 EXT1 FABP1 FABP4 FGA FGB FHIT FMN1 FMNL2 FTL FYN G0S2 GPNMB GPR183 GRN GZMA GZMB GZMK HLA-DQB1 HMOX1 HP HPD IFI27 IFITM1 IFITM2 IL32 IL3RA IRF4 IRF7 IRF8 ITLN1 ITM2C KCNMA1 LGALS3 LGMN LILRA4 LIPA LRMDA LYVE1 MARCO MCTP1 MS4A7 MT-ATP8 MT2A NDST3 NKG7 NR4A3 PLAC8 PLD3 PLD4 PLTP PLXDC2 PPP1R14B PSAP PTGDS PTPRCAP RASGEF1B RBP4 RNASE1 S100A8 S100A9 SDC3 SEC61B SERPINA1 SERPINB9 SKAP1 SLC15A4 SLC8A1 TCF4 TF TIMD4 TMEM176B TREM2 TTR UBE2E2 VTN ZSWIM6

Column: thnov14p3526s2.xlsx-TableS3_DCs_DEG-gene
Genes (112): AFF3 AOAH AREG ARHGAP10 ASAP1 AUTS2 BATF3 BIRC3 C12orf75 C1QC C1orf54 CADM1 CAMK2D CARD11 CCL19 CCL22 CCL3 CCL3L3 CCL4 CCND1 CCR7 CCSER1 CDYL CELF2 CERS6 CHST11 CLEC9A CLNK CPNE3 CPVL CXCL2 CXCL3 CXCL8 DNASE1L3 DPYD EBI3 ELMO1 EREG FHIP1A FKBP5 FLT3 FMN1 FOXN3 FSCN1 G0S2 GAB1 GPX1 GZMB HBEGF HDAC9 ID2 IDO1 IER3 IL1B IL3RA IL7R INPP4A IRF4 IRF8 KIF2A LAMP3 LILRA4 LPP LRMDA LTB MAML3 MARCKS MARCKSL1 MCTP1 MGLL MPEG1 MT2A NCALD NEGR1 NUB1 PLAC8 PLAUR PLIN2 PLPP1 PLXDC2 PLXNA4 PPP1R14A PTGDS RAB7B RAB9A RABGAP1L RACK1 RGCC RTN1 RUBCNL S100B SDK1 SEL1L3 SIPA1L1 SLC22A23 SLC8A1 SLCO5A1 SNX3 SSH2 TACSTD2 TBXAS1 TCF4 TIMP1 TOX TXN TYROBP UBD UTRN WDFY4 XCR1 XYLT1 ZEB1

Column: thnov14p3526s2.xlsx-TableS4_integrated_CD8_T_DEG-gene
Genes (179): ADAMTS17 AGFG1 AKT3 ANK3 ANXA1 AOAH APBA2 AQP3 ARHGAP15 ARHGAP26 ASPM ATP5F1E ATP5MC2 ATP5MG ATXN1 BHLHE40 BTG2 C1orf21 CAMK4 CASK CBLB CCL20 CCL3 CCL3L1 CCL4L2 CCR6 CD160 CD247 CD27 CD8A CDC14A CEBPD CEMIP2 CENPF CHST11 CHSY3 CKS1B CRTAM CX3CR1 CXCL13 DGKH DNAJA1 DNAJB1 DNAJB4 DOCK5 EFHD2 EGR1 ELMO1 ELOB FABP5 FCER1G FCGR3A FGFBP2 FKBP5 FOS FOSB FOXN3 FOXO1 FUT8 FYB1 GADD45B GFOD1 GMDS GNLY GRAMD1B GZMB GZMH H1-4 H2AZ1 H2AZ2 H4C3 HMGB2 HMGN2 HSP90AB1 HSPA1A HSPA6 ICA1 IKZF2 IL2RB IL4I1 IL6ST IL7R INPP4B JUN JUNB KCNQ5 KLF2 KLRB1 KLRC1 KLRC2 KLRC3 KLRD1 KLRF1 KLRK1 LAG3 LDB2 LDLRAD4 LHFPL6 LMNA LTB LYST MBNL1 MCTP2 MGAT5 MKI67 NCALD NCAM1 NCOA1 NCR3 NFKBIA NIBAN1 NKG7 NMB NR4A1 NUSAP1 PAM PARP8 PCLAF PCNX1 PDCD1 PDE3B PDE4D PDE7B PDGFD PELI1 PHACTR2 PITPNC1 PLAAT4 PLAC8 PLCB1 PLEK PPP1R15A PRF1 PRKCA PRKCH PTGDS PTPN13 PTPRCAP PTTG1 RABGAP1L RACK1 RASA1 RIN3 RORA RPL13A RPL31 RPS17 RPS20 RUNX1 SELENOK SFMBT2 SKAP1 SLC4A10 SMYD3 SNX9 SPON2 SSH2 STMN1 THADA THEMIS TNFRSF4 TNFRSF9 TNFSF9 TOP2A TOX TRIO TSHZ2 TUBA1B TUBB TXK TYMS TYROBP UBASH3B UBE2C XCL1 XCL2 ZBTB16 ZFAND2A ZNF683

Column: thnov14p3526s2.xlsx-TableS5_integrated_CD4_T_DEG-gene
Genes (149): ACTN1 AIF1 AKT3 ANK3 ANXA1 APBA2 APOO AREG ARHGAP15 ATP5MG ATXN1 BACH2 BATF BCL2 BTG2 CARD16 CASK CCL4 CCL5 CCR7 CD200 CD27 CD55 CD74 CD8A CD8B CDC14A CELF2 CHST11 CITED2 CMC1 COTL1 CST7 CTLA4 CTSC CTSW CXCL13 DLGAP1 DUSP1 DUSP4 EGR1 EIF2AK2 EPSTI1 FABP5 FCMR FKBP5 FOS FOSB FOXP3 GADD45B GLCCI1 GPHN GPR183 GZMA GZMH GZMK HOPX ICA1 IER2 IFI35 IFI44L IFI6 IFIT1 IFIT2 IFIT3 IFITM1 IKZF2 IL2RA INPP4B IRF7 ISG15 ISG20 ITM2A JUN JUNB KLRB1 KLRD1 KLRK1 LAG3 LAIR2 LDLRAD4 LEF1 LMNA LOC102723407 LY6E LYAR LYST MAML2 MGAT5 MT-ATP8 MT-ND4L MX1 MX2 MYADM NDFIP1 NELL2 NIBAN1 NKG7 NMB NR3C1 NR4A1 NUCB2 OAS1 OASL PACS1 PARP8 PCNX1 PDCD1 PDE3B PELI1 PHACTR2 PITPNC1 PLCB1 PLCL1 PMAIP1 PRF1 PRKCA PTPRCAP PTPRJ RACK1 RBFOX2 RBMS1 RGCC RIPOR2 RPL31 RPS17 RPS20 RSAD2 RTKN2 SAMD9L SELL SKAP1 SSH2 STAM STAT1 TBC1D4 THEMIS TIGIT TNF TNFRSF18 TNFRSF4 TNFRSF9 TOX TOX2 TXK VAV3 YBX3 ZEB2 ZFP36

Column: thnov14p3526s2.xlsx-TableS7_CD8_celltype_geneset-Tcm-source_PMID_29211713_others-source_PMID_34914499
Genes (49): ACP5 AFAP1L2 AHI1 AKAP5 CD200 CD27 CD82 CTLA4 CXCL13 DUSP4 ENTPD1 ETV1 FAM3C FKBP1A GAPDH GEM GOLIM4 GZMB HAVCR2 HMOX1 KIR2DL4 KRT86 LAG3 LAYN LMCD1 MS4A6A MYO1E MYO7A NDFIP2 PDCD1 PDE7B PDLIM4 PHLDA1 RBPJ RGS1 RGS2 SIRPG SNAP47 SNX9 SRGAP3 TBC1D4 TIGIT TNFRSF18 TNFRSF9 TNFSF4 TNS3 TOX VCAM1 ZBED2

Column: thnov14p3526s2.xlsx-TableS7_CD8_celltype_geneset-Unnamed_1
Genes (50): ACTN1 CCR7 EEF1A1 EEF1B2 IL7R KLF2 LDLRAP1 LEF1 LTB MAL NELL2 NOSIP PABPC1 RPL10 RPL11 RPL13 RPL14 RPL18 RPL18A RPL19 RPL22 RPL3 RPL30 RPL32 RPL34 RPL36 RPL37 RPL39 RPL5 RPL8 RPL9 RPLP2 RPS12 RPS13 RPS14 RPS18 RPS23 RPS25 RPS27A RPS28 RPS3 RPS3A RPS4X RPS5 RPS6 RPS8 SELL TCF7 TPT1 TRABD2A

Column: thnov14p3526s2.xlsx-TableS7_CD8_celltype_geneset-Unnamed_2
Genes (49): AOAH BTG1 CCL4 CCR4 CD28 CD44 CD74 CEMIP2 CLDND1 CMC1 CRTAM CST7 CXCR4 CXCR5 DKK3 DNAJB1 DTHD1 DUSP2 EIF1 ENC1 EOMES EPHA4 FCRL3 FYN GPR183 GZMK GZMM HLA-A HLA-DPA1 HLA-DPB1 HLA-DRB1 ITM2C KLRG1 LYST MS4A1 PIK3R1 RNF19A RPL28 RPS15A RPS27 RPS29 SH2D1A SRGN SRSF7 TC2N TNFSF9 TRAT1 TUBA4A YPEL5

Column: thnov14p3526s2.xlsx-TableS7_CD8_celltype_geneset-Unnamed_3
Genes (50): APOBEC3C APOBEC3G APOBEC3H ATP5F1E CCL4 CCL5 CCR5 CD27 CD74 CLEC2B CLIC1 CNN2 CORO1A COTL1 CST7 CXCR3 DUSP2 DUSP4 EOMES F2R GLIPR2 GYG1 GZMA GZMH GZMK HLA-A HLA-DMA HLA-DMB HLA-DPA1 HLA-DPB1 HLA-DQA1 HLA-DQB1 HLA-DRA HLA-DRB1 HLA-DRB5 IL32 ITGB2 ITM2A ITM2C LCP1 LYST NKG7 PFN1 PLAAT4 PSMB9 RGS1 SH2D1A SUB1 TMSB4X TRAT1

Column: thnov14p3526s2.xlsx-TableS7_CD8_celltype_geneset-Unnamed_4
Genes (50): ACTB ACTG1 ADAM19 ALOX5AP ANXA1 ANXA2 ARHGDIB CAPG CCL5 CD2 CD52 CD63 CD7 CFL1 CKLF CLIC1 CORO1A COTL1 CRIP1 CTSA CTSD CXCR6 FKBP1A GAPDH GPR25 GZMB HOPX IL32 ITGA1 ITGAE KLRC1 LDLRAD4 LGALS1 LGALS3 LSP1 MYL6 PFKFB3 PFN1 PGK1 RAC2 S100A11 S100A4 S100A6 SAMSN1 SH3BGRL3 TMSB4X TPM4 VIM XCL1 ZNF683

Column: thnov14p3526s2.xlsx-TableS7_CD8_celltype_geneset-Unnamed_5
Genes (50): BST2 CD38 CMPK2 DDX60 DDX60L EIF2AK2 EPSTI1 GBP1 HELZ2 HERC5 HERC6 HSH2D IFI35 IFI44 IFI44L IFI6 IFIH1 IFIT1 IFIT2 IFIT3 IFITM1 IRF7 ISG15 ISG20 LAMP3 LAP3 LGALS9 LY6E MT2A MX1 MX2 OAS1 OAS2 OAS3 OASL PARP14 PARP9 PLSCR1 PNPT1 RIGI RSAD2 RTP4 SAMD9 SAMD9L STAT1 STAT2 TRIM22 UBE2L6 USP18 XAF1

Column: thnov14p3526s2.xlsx-TableS7_CD8_celltype_geneset-Unnamed_6
Genes (50): ADRB2 ASCL2 BIN2 C12orf75 C1orf21 CST7 CTSW CX3CR1 EFHD2 EMP3 FCGR3A FCGR3B FCRL6 FGFBP2 FGR FLNA GNLY GZMB GZMH HLA-C ITGAM ITGB2 KLF2 KLF3 KLRD1 KLRF1 KLRG1 LAIR2 LILRB1 MYOM2 NKG7 OSBPL5 PLAC8 PLEK PLEKHG3 PRF1 PROK2 PRSS23 PTGDS PXN RAP1GAP2 S100A4 S1PR1 S1PR5 SPON2 TGFBR3 TM4SF19 TTC38 VCL ZEB2

Column: thnov14p3526s2.xlsx-TableS7_CD8_celltype_geneset-Unnamed_7
Genes (43): ACSS1 AFF3 APOBEC2 ARHGAP26 ARHGEF18 ARMC7 AS3MT AVEN B3GNT5 BIN2 CDC14B CYRIA DAPL1 DENND2D DGKA DOCK5 DUSP7 EHD3 ELOVL7 EOMES F2RL2 FAM53B FGF13 FLNA GAB3 GRAMD4 GZMM HAAO ICAM2 IL17RA IL18RAP KBTBD11 KCNJ8 KLF2 KLHDC1 KLRG1 LAIR1 LFNG LIMD1 LPIN1 LY9 MBOAT1 RIPOR2

Column: thnov14p3526s2.xlsx-TableS7_CD8_celltype_geneset-Unnamed_8
Genes (49): ANXA1 AREG ARL4A BTG1 BTG2 CD44 CD55 CDKN1A CSRNP1 CXCR4 DUSP1 EIF1 EML4 FAM177A1 FOS FOSB FOSL2 FTH1 GLIPR1 GPR183 IL7R JUNB KLF6 LEPROTL1 LMNA MYADM NR4A2 PABPC1 PARP8 PDE4B PER1 PERP PFKFB3 PTGER4 RGCC RORA RPS27 RPS3 SKIL SLC2A3 TENT5C TNFAIP3 TPT1 TSC22D3 VIM YPEL5 ZFP36 ZFP36L2 ZNF331

Column: thnov14p3526s2.xlsx-TableS8_CD4_celltype_geneset-source-PMID_37248301
Genes (50): ADGRE5 AHNAK ANXA1 ANXA2 AQP3 AREG ARL4C CD55 CD69 CDKN1A CRIP1 CRYBG1 CXCR4 EZR FAM177A1 FKBP11 FOS FOSB FTH1 GLIPR1 GPR171 GPR183 IL7R JUND KLF2 KLF6 KLRB1 LMNA LYAR MCL1 MYADM NR4A2 PIK3R1 PLP2 PTGER2 PTGER4 RGCC S100A10 S100A11 SLC2A3 TAGLN2 TGFB1 TIMP1 TNFAIP3 TOB1 TSC22D3 TTC19 VIM ZFP36 ZFP36L2

Column: thnov14p3526s2.xlsx-TableS8_CD4_celltype_geneset-Unnamed_1
Genes (48): ARID5B BATF CARD16 CCR8 CD27 CD7 CD74 CTLA4 CTSC DNPH1 DUSP4 ENTPD1 FOXP3 GADD45A GBP2 GBP5 GK GLRX HLA-A HLA-DRB1 HPGD HTATIP2 ICA1 ICOS IFI6 IKZF2 IL1R2 IL2RA IL2RB IL32 LAIR2 LAYN MAGEH1 NAMPT PIM2 PMAIP1 RGS1 RTKN2 SAT1 STAM TBC1D4 TIGIT TNFRSF18 TNFRSF1B TNFRSF4 TNFRSF9 UCP2 UGP2

Column: thnov14p3526s2.xlsx-TableS8_CD4_celltype_geneset-Unnamed_2
Genes (16): CCR7 EEF1B2 EEF1G EIF3E GIMAP1 LEF1 NBEAL1 NOP53 NOSIP RACK1 RIPOR2 SARAF SELL TCF7 TOMM7 UBA52

Column: thnov14p3526s2.xlsx-TableS8_CD4_celltype_geneset-Unnamed_3
Genes (50): AHI1 ATP5MC3 BBLN BTLA CAV1 CD200 CHI3L2 CORO1B CPM CXCL13 CXCR5 DUSP4 FABP5 FKBP5 GAPDH GK GNG4 GPX1 H2AZ1 ICA1 IL6ST ITM2A LAG3 LAT LIMS1 MAF NMB NME1-NME2 NR3C1 PASK PDCD1 PDE7B PFN1 PGAM1 PKM PPP1CC PTPN13 PTPRCAP RAB27A RNF19A SH2D1A SMCO4 SRGN THADA TIGIT TNFRSF18 TNFRSF4 TOX TOX2 ZBED2

Column: thnov14p3526s2.xlsx-TableS8_CD4_celltype_geneset-Unnamed_4
Genes (50): AHNAK ALOX5AP ANXA1 ANXA2 APOBEC3G ATP5F1E ATP5MG C12orf75 CCL4 CCL5 CD52 CD63 CD99 CLIC1 CLU COTL1 CST7 CTSW CXCR3 CXCR6 CYBA EMB GLUL GNLY GZMA GZMB GZMH GZMK HLA-DPA1 HLA-DPB1 HLA-DRA HLA-DRB1 HLA-DRB5 HMGB2 HOPX ID2 ITGB1 ITGB2 LCP1 LGALS1 NKG7 PARP8 PRF1 RBPJ S100A10 S100A11 S100A4 S100A6 SH3BGRL3 XCL1

Column: thnov14p3526s2.xlsx-TableS8_CD4_celltype_geneset-Unnamed_5
Genes (50): ADAM19 AHR ALOX5AP ANXA5 ATP2B4 BHLHE40 CACYBP CAPG CCL20 CCL4 CCR6 CLDND1 CTSH CXCR6 DNAJA1 FKBP4 FURIN GAPDH GNA15 GNLY H2AZ1 HSP90AA1 HSP90AB1 HSPA8 IL17A IL17F JAML KIAA0319L KLRB1 LGALS1 LGALS3 LMO4 LPXN MSC NCDN PDCD4 PHLDA1 PKIG PLIN2 RBPJ RORA S100A4 SLC1A4 SOX4 SPOCK2 SQSTM1 TANK TIFA TNFRSF18 ZEB2

Column: thnov14p3526s2.xlsx-TableS9_TSTR_geneset-TSTR_geneset_source_PMID_37248301
Genes (22): BAG3 CD3D CD3E DNAJA1 DNAJA4 DNAJB1 DNAJB4 DUSP1 FOS FOSB HSP90AA1 HSP90AB1 HSPA1A HSPA1B HSPA6 HSPA8 HSPB1 HSPD1 HSPE1 HSPH1 JUN NR4A1

Column: thnov14p3526s2.xlsx-TableS10_T_cell_genesets-source_PMID_37248301
Genes (10): ACTN1 CCR7 FOXO1 FOXP1 IL7R KLF2 KLF3 LEF1 SELL TCF7

Column: thnov14p3526s2.xlsx-TableS10_T_cell_genesets-Unnamed_1
Genes (40): BATF CD300A CD38 CD44 CD69 CX3CR1 EOMES FAS FASLG FCGR3A FGFBP2 FOS FOSB HOPX ID2 ID3 IRF4 JUN JUNB JUND KLRB1 KLRD1 KLRF1 KLRG1 KLRK1 NKG7 NR4A1 NR4A2 NR4A3 PBX3 PRDM1 RUNX3 STAT1 STAT2 STAT4 STAT5A STAT6 TBX21 ZEB2 ZNF683

Column: thnov14p3526s2.xlsx-TableS10_T_cell_genesets-Unnamed_2
Genes (14): BTLA CD160 CD244 CTLA4 ENTPD1 HAVCR2 LAG3 LAIR1 LAYN LILRB1 PDCD1 TIGIT TOX VSIR

Column: thnov14p3526s2.xlsx-TableS10_T_cell_genesets-Unnamed_3
Genes (56): BATF CALM1 CALM2 CALM3 CAST CD247 CD3D CD3E CD3G CSK DOK1 DOK2 DUSP1 DUSP10 DUSP2 DUSP4 DUSP5 FOS FOSB FOSL1 FOSL2 FYN IRF4 JUN JUNB JUND LAT LCK NFATC1 NFATC2 NFATC3 NFATC4 NR4A1 NR4A2 NR4A3 PAG1 PLCG1 PLCG2 PLEK PPP3CA PPP3CC PTPN11 PTPN2 PTPN22 PTPN4 PTPN6 PTPN7 PTPRC PTPRCAP S100A10 S100A11 S100A13 S100A4 S100A6 SH2D2A ZAP70

Column: thnov14p3526s2.xlsx-TableS10_T_cell_genesets-Unnamed_4
Genes (22): CAPN2 CST3 CST7 CSTB CTSA CTSB CTSC CTSD CTSW GNLY GZMA GZMB GZMH GZMK IFNG LAMP1 LAMP3 PRF1 SERPINB1 SERPINB6 SERPINB9 TNF

Column: thnov14p3526s2.xlsx-TableS10_T_cell_genesets-Unnamed_5
Genes (14): ADAM10 ADAM8 CD70 CSF1 IL10RA IL16 IL17RA IL18RAP IL21R IL2RB IL2RG IL32 IL9R METRNL

Column: thnov14p3526s2.xlsx-TableS10_T_cell_genesets-Unnamed_6
Genes (16): CCL3 CCL4 CCL4L1 CCL4L2 CCL5 CCR4 CCR5 CCR7 CXCL13 CXCL8 CXCR3 CXCR4 CXCR5 CXCR6 XCL1 XCL2

Column: thnov14p3526s2.xlsx-TableS10_T_cell_genesets-Unnamed_7
Genes (5): IFNA1 IFNAR1 KLRK1 SESN2 TAB1

Column: thnov14p3526s2.xlsx-TableS10_T_cell_genesets-Unnamed_8
Genes (13): CBLB DGKA EGR2 EGR3 ITCH IZUMO1R LAG3 NFATC2 NR4A1 NRP1 NT5E RNF128 TOB1

Column: thnov14p3526s2.xlsx-TableS10_T_cell_genesets-Unnamed_9
Genes (11): CHUK IKBKB IKBKG NFKB1 NFKB2 NFKBIA NFKBIB NFKBIZ REL RELA RELB

Column: thnov14p3526s2.xlsx-TableS10_T_cell_genesets-Unnamed_10
Genes (163): ANAPC11 ANAPC16 ANAPC5 ATG12 ATG14 ATG3 ATG4D ATG5 ATM ATOX1 ATR BAG1 BAG3 BAG5 CABIN1 CAMK2G CAT CCAR2 CCS CDC26 CDK4 CDK6 CDKN1A CDKN2C CDKN2D CEBPB CHMP2A CHMP2B CHMP3 CHMP4A CHMP7 CITED2 CREBBP CXCL8 CYBA CYCS DNAJB1 DNAJB6 DNAJC2 DYNLL1 DYNLL2 EED EEF1A1 EHMT1 EHMT2 ELOB ELOC ETS1 FKBP4 FOS GABARAP GABARAPL1 GABARAPL2 GPX1 GSK3B GSTP1 HIF1A HIKESHI HMGA1 HSBP1 HSF1 HSP90AA1 HSP90AB1 HSPA1A HSPA1B HSPA4 HSPA5 HSPA6 HSPA8 HSPH1 JUN KDM6B LAMTOR1 LAMTOR2 LAMTOR4 LAMTOR5 MAP1LC3B MAP2K3 MAPK1 MAPKAPK3 MDM4 MINK1 MTMR14 NCF1 NFKB1 NUP210 P4HB PRDX1 PRDX2 PRDX3 PRDX5 PRDX6 PSMA1 PSMA2 PSMA3 PSMA4 PSMA5 PSMA6 PSMA7 PSMB1 PSMB10 PSMB2 PSMB3 PSMB6 PSMB8 PSMB9 PSMC1 PSMC3 PSMC4 PSMC5 PSMC6 PSMD12 PSMD13 PSMD14 PSMD2 PSMD3 PSMD6 PSMD7 PSMD8 PSMD9 PSME1 PSME2 PSMF1 PTGES3 RANBP2 RB1CC1 RBBP4 RBX1 RELA RHEB RPA2 RPA3 RPS19BP1 RPS27A RPS6KA1 RPS6KA3 SEM1 SOD1 ST13 STAT3 TERF1 TERF2IP TFDP2 TINF2 TNIK TNRC6A TNRC6B TNRC6C TPR TXN TXN2 UBA52 UBB UBC UBE2D1 UBE2D2 UBE2D3 UVRAG VCP VHL WDR45 WIPI2 YWHAE

Column: thnov14p3526s2.xlsx-TableS10_T_cell_genesets-Unnamed_11
Genes (20): MAP2K1 MAP2K2 MAP2K3 MAP2K7 MAP3K4 MAP3K5 MAP3K7 MAP3K8 MAP4K1 MAP4K5 MAPK1 MAPK10 MAPK11 MAPK13 MAPK14 MAPK1IP1L MAPK3 MAPK8 MAPK9 MAPKAPK3

Column: thnov14p3526s2.xlsx-TableS10_T_cell_genesets-Unnamed_12
Genes (14): ICAM2 ICAM3 ITGA1 ITGA4 ITGAE ITGAL ITGAM ITGB1 ITGB2 ITGB7 S1PR1 SELL SELPLG VCAM1

Column: thnov14p3526s2.xlsx-TableS10_T_cell_genesets-Unnamed_13
Genes (50): APOL1 APOL2 APOL6 BST2 CMPK2 DDX60 DDX60L GBP1 GBP2 GBP3 GBP4 GBP5 IFI30 IFI35 IFI44 IFI44L IFI6 IFIH1 IFIT1 IFIT2 IFIT3 IFIT5 IFITM1 IFITM2 IFITM3 IFNGR1 IRF1 IRF4 IRF7 IRF8 IRF9 ISG15 ISG20 JAK1 JAK2 MX1 OAS1 OAS2 OAS3 PARP10 PARP12 PARP14 RIGI SOCS1 SOCS3 STAT1 STAT2 TRIM14 TRIM21 TRIM22

Column: thnov14p3526s2.xlsx-TableS10_T_cell_genesets-Unnamed_14
Genes (91): ATP1B3 ATP2A3 ATP2B1 ATP2B4 ATP5F1A ATP5F1B ATP5F1C ATP5F1D ATP5F1E ATP5IF1 ATP5MC1 ATP5MC2 ATP5MC3 ATP5ME ATP5MF ATP5MG ATP5MJ ATP5MK ATP5PB ATP5PD ATP5PF ATP5PO ATP6AP1 ATP6AP2 ATP6V0B ATP6V0C ATP6V0D1 ATP6V0E1 ATP6V0E2 ATP6V1D ATP6V1F ATP6V1G1 ATP8B2 ATP8B4 COX16 COX17 COX4I1 COX5A COX5B COX6A1 COX6B1 COX6C COX7A2 COX7B COX7C COX8A COXFA4 CYC1 NDUFA1 NDUFA10 NDUFA11 NDUFA12 NDUFA13 NDUFA2 NDUFA3 NDUFA5 NDUFA6 NDUFAB1 NDUFAF3 NDUFAF4 NDUFAF8 NDUFB10 NDUFB11 NDUFB2 NDUFB3 NDUFB4 NDUFB6 NDUFB7 NDUFB8 NDUFB9 NDUFC1 NDUFC2 NDUFS2 NDUFS3 NDUFS5 NDUFS6 NDUFS7 NDUFS8 NDUFV1 NDUFV2 SDHA SDHB SURF1 SURF4 TCIRG1 UQCRB UQCRC1 UQCRC2 UQCRFS1 UQCRH UQCRQ

Column: thnov14p3526s2.xlsx-TableS10_T_cell_genesets-Unnamed_15
Genes (18): ADH5 ALDOA ENO1 GAPDH GPI GYG1 IDH2 LDHA LDHB MDH1 MDH2 PFKFB3 PGAM1 PGK1 PKM SLC2A3 SLC2A8 TPI1

Column: thnov14p3526s2.xlsx-TableS10_T_cell_genesets-Unnamed_16
Genes (14): ACAA1 ACADM ACADVL ACSL5 ALDH16A1 ALDH9A1 DECR1 ECH1 ECHS1 HADHA HSD17B10 PEX16 SCP2 SLC27A2

Column: thnov14p3526s2.xlsx-TableS10_T_cell_genesets-Unnamed_17
Genes (8): BAK1 BAX BCL2L11 BID BIN1 BIN2 CASP3 CASP8

Column: thnov14p3526s2.xlsx-TableS10_T_cell_genesets-Unnamed_18
Genes (6): BAG3 BAG4 BCL11B BCL2L1 BIRC3 GADD45B
